Gene lists read by software from the paper's tables and supplementary files (Rummagene). Names were converted to human gene symbols, whatever the organism studied; row order is not kept.

Genes (8): ASAH1, B2M, B4GALT6, GAL3ST1, GALC, SGPP1, SPTLC2, UGT8
Column: v1.xml-Table_2-Gene_ID

Genes (7): ASAH1, B4GALT6, GAL3ST1, GALC, SGPP1, SPTLC2, UGT8
Column: v1.xml-Table_4-Unnamed_0

Paper: PMC2606914
